Paper: PMC8580862
Gene lists read by software from the paper's tables and supplementary files (Rummagene). Names were converted to human gene symbols, whatever the organism studied; row order is not kept.

Column: fgene-12-756493.nxml--mRNA
Caption: with MG patients, while 458 mRNAs and 84 lncRNAs were down-regulated (Supplementary Table S1, **Table2**)  Differentially expressed immune-related gene pairsnameCCL20CD24DEFB4ALTFIL12ACXCL13PYDC1IL31RA
Genes (8): CCL20 CD24 CXCL13 DEFB4A IL12A IL31RA LTF PYDC1

Column: Table1.DOC-0-Supplementary_Table_1_Differentially_expressed_mRNAs_in_thymoma_with_and_without_MG
Caption: Click here for additional data file
Genes (653): A2ML1 AADACL2 ABCB11 ABCC12 ACOT6 ACTL8 ADAMTS18 ADAMTS19 ADAMTS20 ADAMTS8 ADCY8 ADGRD2 ADGRF4 ADGRG7 ADH1A ADH1C ADORA1 AHSG AIRE ALDH1A1 ALDH4A1 ALKAL1 ALOX12B ALOXE3 ALX1 ALX3 ANGPT4 ANKRD33 ANKRD55 ANKRD63 ANO1 APOBEC1 APOBEC4 ARFGEF3 ARHGAP36 ARHGAP40 ARL14 ARMC3 ARX ASB4 ASCL3 ASCL4 ASS1 ATOH1 ATP10B ATP2B3 ATP6V1B1 ATP6V1G3 AWAT1 AZGP1 B3GNT3 B4GALNT2 BARX1 BBOX1 BCHE BCL2A1 BECN2 BHLHA15 BICDL2 BNIP5 BRDT BRINP2 BRS3 BSND C10orf53 C14orf180 C1orf87 C2orf66 C2orf72 C4orf50 CA1 CA9 CACNG6 CALHM1 CALHM3 CAMK2B CAPN6 CAPNS2 CBLC CCDC33 CCK CCL11 CCL19 CCL20 CD177 CD24 CD300LD CD70 CDH22 CDK5R2 CDX2 CEACAM16 CELA3A CELA3B CELF3 CELF4 CEND1 CFHR3 CGA CHAT CHGA CHGB CHI3L1 CHODL CHRDL2 CHRNB2 CHST8 CIMIP2A CLCA2 CLDN10 CLDN18 CLDN19 CLDN3 CLDN4 CNKSR2 CORIN COXFA4L3 CPB1 CRACD CRB1 CRCT1 CREB3L1 CRISP3 CRYM CSAG3 CSF3 CSMD3 CST5 CTAG2 CTAGE9 CTCFL CTNNA2 CXCL1 CXCL10 CXCL13 CXorf49B CYB5R2 CYP11A1 CYP21A2 CYP24A1 CYP26A1 CYP26C1 CYP4F3 CYP4Z1 DACH2 DBX2 DDN DEFB1 DEFB4A DEFB4B DHRS2 DHRS9 DLX1 DLX2 DLX5 DNAH9 DNER DPEP1 DPYS DSG1 DSG4 DTNA DYNLT5 EGF ELF3 ELF5 EN1 ENOX1 ENPP3 ENTREP2 EPHA5 EPHA8 EPPIN ERBB3 ETV4 EVX1 FABP6 FABP7 FAM135B FAM163B FAM43B FAM9A FBXW12 FCRL2 FCRL5 FGA FGB FGF10 FGF19 FGF3 FGF5 FGFBP1 FGG FIBCD1 FMN2 FNDC1 FOXA1 FOXD1 FOXI1 FOXL2 FOXL2NB FOXP2 FRRS1 FSHB FUT3 FUT6 FYB2 GABRA3 GABRA5 GABRE GABRG1 GABRG2 GABRP GAD1 GARIN1B GBP6 GFI1B GFRA3 GFY GJB7 GLDC GLYATL2 GNAT3 GNB3 GNG13 GP2 GPR149 GPR151 GPR158 GPR15LG GPR50 GRIA1 GRIA3 GRIA4 GRM3 GRM7 GSC GUCA1A GUCY2F H3Y1 HAO2 HAS1 HCAR2 HCAR3 HEPACAM2 HGD HMX1 HMX2 HMX3 HOXA13 HOXA6 HOXB13 HOXB9 HOXC10 HOXC11 HOXC13 HOXC6 HOXC8 HOXC9 HOXD11 HOXD13 HR HSD3B2 HSPA2 HTR2C HTR3C HTR3E HTR7 IAPP ICAM5 IGF2BP3 IGFBP1 IL12A IL13RA2 IL17REL IL1A IL31RA IL36RN INSYN2B IQCM IRS4 ISX ITGB8 ITLN1 ITLN2 ITPRID1 JPH3 KBTBD12 KCNIP1 KCNJ13 KCNJ18 KCNJ6 KCNK3 KCNN1 KCTD8 KHDC1L KIAA1549L KIF1A KISS1 KIT KLHDC7A KLHDC8A KLHL1 KLK3 KRT15 KRT23 KRT32 KRT4 KRT40 KRT6C KRT80 KRT9 KRTAP19-1 KRTAP2-3 KRTAP4-1 KRTDAP KYNU LBP LBX1 LCE1F LCE3D LCE3E LCN1 LCN2 LEMD1 LGALS14 LGI1 LHFPL4 LIN28B LIPF LIPJ LIX1 LMX1B LRAT LRRC31 LRRC66 LRRN3 LRRTM3 LRTM2 LTF LY6D LY6L MAGEA1 MAGEA10 MAGEA11 MAGEA4 MAGEA9 MAGEA9B MAGEB10 MAP2 MATN4 MC3R MEGF11 MGAM2 MGAT3 MGAT4C MIA MMP10 MMP3 MN1 MOGAT2 MS4A12 MSLN MSX2 MT3 MUC13 MUC16 MUC2 MUC4 MUC5AC MUC5B MYBPC1 MYBPH MYEOV MYL1 MYO18B MYOC MYOG NDP NDST4 NEFL NEFM NEUROD1 NEUROG2 NGB NKX1-2 NKX2-2 NKX2-3 NKX2-5 NKX3-2 NKX6-1 NOL4 NOS1 NOS2 NPBWR1 NPC1L1 NR0B1 NRG3 NSG2 NTS NUTM2F OLIG1 OLIG2 ONECUT3 OPN5 OR13J1 OR14A16 OR1G1 OR2A4 OR2I1 OR5M11 OSBPL6 OTOGL OTOP1 OTOS OTP OTX1 OTX2 OVCH2 OVOL3 OXGR1 PADI3 PAPPA2 PASD1 PAX2 PAX4 PCK1 PCP4L1 PCSK1 PDCL2 PDE1A PDIA2 PDYN PGC PGLYRP2 PGLYRP3 PHF24 PIGR PIRT PITX1 PITX2 PITX3 PKHD1 PLA2G3 PLEKHD1 PLEKHG7 PLEKHS1 PLXNB3 PNPLA5 POPDC3 POTEF POU2AF2 POU2F3 POU3F1 PPARGC1A PPP1R17 PPP1R1B PRAC1 PRAC2 PRAMEF12 PRAMEF19 PRAMEF20 PRAMEF7 PRAMEF8 PRH2 PROX1 PRR35 PRSS22 PRSS38 PRTG PSG3 PSORS1C2 PTCHD1 PTGIR PTGS2 PTH2R PTHLH PTN PTPRQ PVALB PYDC1 RAB27B RASAL1 RAX2 RBFOX1 RBFOX3 RBMXL3 RBP5 RFPL4B RGS21 RGS4 RIPPLY2 RNF128 RNF17 RNF183 RNF223 RTL4 RXFP2 RXFP4 RYR3 S100A7 S100P SACK1A SACK1C SACK1E SBSN SCGB2A1 SCGB3A2 SCN5A SCRG1 SDR9C7 SEC14L6 SERPINB13 SERPINB2 SERPINB3 SFTA2 SFTPA1 SFTPA2 SFTPC SGIP1 SH2D6 SHISA6 SHOX2 SIGLEC15 SLC18A3 SLC22A4 SLC26A9 SLC28A1 SLC35F1 SLC35G3 SLC5A4 SLC5A7 SLC6A15 SLC9A2 SLCO1A2 SLCO1B1 SLCO1B3 SLITRK1 SLITRK3 SLITRK4 SLITRK6 SMIM32 SMPX SMYD1 SNCB SOD3 SORCS3 SOST SOX14 SOX2 SOX8 SP8 SP9 SPAG17 SPATA31E1 SPATA31F3 SPDEF SPHKAP SPIC SPINK1 SPOCK1 SPON1 SPRR2D SPRR2E SPRR2G SSX1 SSX3 SSX5 STRA8 SYNDIG1L SYNGR3 SYT4 SYT7 TAC1 TACSTD2 TAS1R2 TAS1R3 TAS2R13 TAS2R30 TAS2R42 TAS2R60 TBXT TCEAL6 TCERG1L TENM2 TF TFAP2B TFF2 TGM2 THRSP TLX3 TMEFF2 TMEM151B TMEM163 TMEM174 TMEM179 TMEM63C TMPRSS11A TMPRSS11E TMPRSS4 TNFRSF11B TNFSF9 TNNT1 TNR TRIM31 TRIM43 TRIM43B TRIM48 TRIM49 TRIM49B TRIM49C TRIM51 TRIM51G TRIM64B TRIM67 TRIM7 TRIML2 TRPC4 TRPC5 TRPC5OS TRPC6 TRPM5 TUBB2B TWIST1 UBD UGT2A1 UGT2B11 UGT2B28 UGT8 UMOD UNC13A UNC5A USP26 VAT1L VEGFD VGLL1 VIL1 VSIG1 VSTM2B VSTM2L VTCN1 VWC2 WDR72 WDR87 WFDC5 XKR7 ZDHHC22 ZG16B ZIC1 ZIC2 ZIC4 ZIC5 ZNF804A
